Gene lists read by software from the paper's tables and supplementary files (Rummagene). Names were converted to human gene symbols, whatever the organism studied; row order is not kept.

Genes (44): LARP1 UBAP2L PDHB POLDIP2 TAGLN2 SSB HSP90AA1 SF3B1 RPL22 SND1 ACLY CNBP MYH10 SRCAP PLS3 SSBP1 RPS3 SET HNRNPD RAN HSPA4 PSMD2 YBX1 LARS1 EIF3L MRPL12 TRIM28 PRDX1 KRT5 YWHAB PPA1 SF3B3 PRSS57 PSMA7 EDF1 CIRBP PPP2R1A SRP9 RAP1B RPS6 SERBP1 EIF4B PSMD3 HMGN2
Column: jvi.01216-24.nxml-TABLE_1-Protein_name

Paper: PMC11650989
